Paper: PMC13661531
Source: Rummagene, which extracts columns of genes from supplementary tables. Genes are given as human symbols even where the study used another organism, and not in the table's order.

Column: 42003_2026_11111_MOESM1_ESM.pdf-10-Gene
Genes (11): ACOT2, COMT, ISL1, NGFR, NHLH2, PCDHA4, PCDHGC3, QNG1, TXNRD2, ZNF471, ZNF736

Column: 42003_2026_11111_MOESM1_ESM.pdf-11-CXCL5
Genes (10): GAPDH, HDX, HOXB9, HPRT1, HSPD1, MAGEE1, PSMB4, SDHA, TBP, TMLHE

Column: 42003_2026_11111_MOESM2_ESM.xlsx-7_protein_coding_DEGs-Gene; 42003_2026_11111_MOESM2_ESM.xlsx-8_confirmed_genes_nCounter-Gene
Genes (25): ACOT2, BEND4, COMT, CXCL5, HDX, HLA-DRA, HOXB9, ISL1, MAGEE1, NGFR, NHLH2, PCDHA4, PCDHGC3, QNG1, TMLHE, TSHZ2, TXNRD2, VSIG1, ZFP3, ZNF285, ZNF471, ZNF585A, ZNF585B, ZNF667, ZNF736

Column: 42003_2026_11111_MOESM4_ESM.xlsx-Figure_3_b_f-h-Figure_3_b
Genes (5): COMT, HDX, PCDHA4, TMLHE, ZNF471

Column: 42003_2026_11111_MOESM4_ESM.xlsx-Figure_5a-Figure_5a_qPCR_results
Genes (11): CUX2, DLG4, FOXP2, GABRB3, GFAP, GRIA2, MAP2, NES, POU3F2, RELN, SYP
